Gene lists read by software from the paper's tables and supplementary files (Rummagene). Names were converted to human gene symbols, whatever the organism studied; row order is not kept.

Genes (2460): HNRNPA3 KRT16 ESPL1 RAP1B UFM1 ZMYND10 SF3A3 HACD3 PPIG HP1BP3 SRP14 CAPRIN1 MYBBP1A GRPEL1 MVD ZNF706 PLS1 ANXA5 MAN2B2 BCAP31 YWHAQ BAG5 RPS15 DYNC2H1 DDI2 MTDH SNRPA1 NEK9 PARD3 GPD1L AK8 PLIN3 LYZ HNRNPA2B1 UBAP2L TSN CALU OAT LANCL1 HSPA2 ISYNA1 GGH STAT6 CFL1 NDUFS6 AK2 SRRM1 DDAH1 MRPS33 NPM3 ARPC1B RPL34 SSRP1 NDUFA8 KRT7 ARMC3 MRPS27 RHOC RBM25 UNC93B1 EIF3L PSMD13 HMG20A NAA15 KRT10 CYFIP1 CCT2 DIABLO PFDN5 TXNRD1 FXR1 PPP6R3 RPL23 SLC44A1 CPNE3 TP53I11 TXNDC5 PYCARD MYG1 IQGAP2 PSMD12 PRDX3 CEP131 STX12 UBA6 MVK FLII LRBA GSTM2 ATP5F1C EXOC1 CFAP69 SDC4 ETHE1 EIF3B CIMAP1B PTBP3 TRA2B VILL ZWINT FAM114A1 HMGN4 NDUFS8 ADH5 PLBD2 PRDX5 SERPINB13 ACADM GGCT CLTA HNRNPK RAB14 SF3B4 TFAM GSN TNPO1 ARF4 KRT4 MACROH2A1 VPS4B ACAT2 ZC3H14 SWAP70 SYNC EMC1 SLC75A1 SPATS2L SPA17 SH3GLB1 HMGN3 REXO2 CLPX NUCB1 MSN RPL14 IRGQ ELAVL1 TWF2 NDUFB3 ABCB10 CYB5R1 GTPBP4 DNAL1 TCHH PITHD1 TNC DHX15 DENR SBNO1 SAMM50 GAR1 AP1B1 ZC3HAV1 CDH3 OPA1 GNPDA1 DDAH2 CFAP77 COX6C SEC31A EIF3D STX7 UQCR10 IGF2BP3 HSD17B11 SOD1 CAPZB SSH3 PSMA6 ATP6V0D1 HSP90B1 GATD3 TBCC CD55 SOCS2 GET4 TNKS2 GBF1 PPME1 HDHD5 SAMHD1 TMEM33 RPS14 NAPA PACRG RAG1 RPS20 FASN GNAI3 EEF1D CPOX SNX6 NAP1L1 RBX1 ANXA1 UFL1 NIT2 RPL36AL FARSB DARS1 BCAS1 MUC16 LRRFIP1 BRF1 HSPBP1 IDNK TRIM2 SUCLA2 PTMA RPS15A ACTB HNRNPU AK9 NIBAN1 NEDD1 CANX GOLT1B PDCD6IP TUBB6 AGPS GCDH PFKM PSMC2 LRRC57 CARS1 ACAA1 CAND1 GLUL ACAD9 ACSS2 HLA-C ACP1 ERLIN2 SLC27A2 MESD FPGT PRPS2 SYPL1 TM9SF4 CYP4B1 PTER SOBP ZYX ATG5 GNAS IGFBP5 ATP1A1 RANBP1 RPL31 HSD17B8 EIF3I ENDOG FDFT1 PAFAH1B1 PPOX RABGAP1 POLDIP3 SRRT ERICH5 GMPPA CD9 CNPY2 SHMT1 FNIP1 VAPA PIGS FUBP1 H1-5 REEP6 NCBP1 PTRHD1 TMSB4X ADIRF RPS23 H1-2 MGST3 SEC23B HDHD3 SNRNP70 CAP2 H2AJ PSMA3 TRIM25 NPHP4 UPF1 CPT1A GLTP CIB1 ENOPH1 PDHB GDI1 NSF EHD4 S100A13 HMGA1 PSMD8 CUL1 RAB10 TARDBP PDLIM1 NPLOC4 LGALS1 TOR1AIP1 BDH1 SDF2L1 MBOAT7 RPLP2 PIN1 CCDC124 HEXA FNTA NDUFA5 ARL8A EPS8L1 TM9SF2 H1-4 HSPA5 ZC2HC1A IDH3B NUDT5 HNRNPD CSTB GIPC1 ABLIM1 ITPA CLEC16A RPS8 CPD DRC4 RPRD1B IL18 OGDH PPIL1 EPS8L2 LLGL2 EML4 NAGA PSMC5 CRYZ DNAJC7 POLR2E RPL10A SRP9 THRAP3 MED12 PYGL ATP13A1 PPIB IPO7 CIBAR2 ADPGK WNT10A GOLPH3 C19orf53 ARHGEF7 SNRPD3 MRPL48 AK3 GHITM SNRPC TXNL1 LUC7L PRPS1 RABGGTA AKR1C1 FAHD1 TARS1 CFAP36 CALML3 MRPL57 PRKDC RBKS RHOB SFPQ NDUFA12 BID RPL23A ODAD2 TBCA NOP56 PPT1 NDUFB5 RPL27A CTSS SARS2 ALDH1A3 COX4I1 RBMXL3 TAPBP STAT1 STK33 XRN2 STAT3 IGF2BP2 PSMD14 DNAH9 PSMA1 NANS GMFB SCRIB NPM1 PML HSP90AA1 OSBP SERPINB3 EXOC8 FN3KRP CCAR1 KRT72 XPNPEP1 FKBP3 PPP2CA SRSF3 AFDN PTGR2 YBX1 NAGK COTL1 HNRNPAB STAU1 PTK7 PDCD10 SNRNP200 LIN7C TP53RK HNRNPL ARHGAP18 NDUFB4 CDK5RAP3 DARS2 RPS18 PDPR RPP14 PGM3 AGL DDX46 COPG1 IDE MUC5AC TOMM70 TPP1 CD2BP2 AIFM1 ENSA OPTN PSMC3 COMMD9 PRDX2 TMEM263 GOSR1 MDH1 PRMT1 WDR1 RSU1 ACTN4 LSS NDUFS1 MAN2B1 AGR3 ALCAM BPIFA1 POLR1C SLTM GNL1 SPRR1B ACOT13 CRIP1 MARCKS RCN2 ARPC3 RSPH3 AKR1B10 RAVER1 FIS1 NUP50 PGD LMNA EIF3G NUP54 MYO1A CBY1 SPCS3 MTCH2 ACADVL NASP H2AX SPINT1 COMT SRSF11 PRDX1 OSTF1 BRIX1 CELSR1 CNN3 H3-7 TPM3 LRRC71 PNMA2 NUDCD2 CARS2 HSD17B13 NPC2 TUBB3 SSR3 SULT2B1 RALY RAB5C TMEM109 MIF MRPL41 BRK1 KIF3B SREK1 CLDN3 GLIPR2 IFT20 SRSF9 GSTA3 PHB1 DRC11 CDS1 CFAP57 GNG5 HUWE1 NDUFAB1 CFAP276 ERICH3 NIPSNAP2 NCAPH RASGRP2 PRMT5 USP14 PCBD1 RPN2 SPR UQCRQ FBXO2 MMS19 EIF4G1 ERG28 PPP1CA ATOX1 UAP1 RTN1 CAMK2D UQCRC1 CNOT3 MRPL11 MYPOP CFAP126 LSM5 PEX11B SACK1H NUDT19 EBNA1BP2 PARP4 SPAG6 AFF1 SCLY GOLM1 S100A6 RPN1 VAPB AHI1 HPRT1 MPST DNAJB6 GON7 TMC4 THUMPD1 GOPC PSMC1 DNAAF5 TES ODAD1 TP53I3 PLEC GSTA1 KRT14 DNAAF2 MARCKSL1 ALDH3A1 CFAP45 ATP6V1H DSG2 PSMD7 EIF4G2 NAAA RIBC2 DYNC1LI1 KRT1 LIMK2 SH3BGRL3 SCRN1 CDC5L ERO1A FKBP4 DNAH7 IFT25 RDH11 SMC1A PROM1 COQ8B PLD3 AP1G1 EXOC4 ALDH1A1 WDR11 RPS29 MAP7 PGLS NUP205 SLC12A2 PDCD6 ISOC1 TCP1 MRPL49 UBA5 TCERG1 ETFA CHKB UBE2L6 SACM1L FAU LRRC47 PSMD5 CLU NDUFA13 IFT80 IK HDAC1 GTPBP1 FTSJ3 NUCKS1 ETFB NUP62 P2RX7 YLPM1 SLC25A24 CALM3 SAFB2 RPS17 TIMM8A MAST4 GNG12 YWHAH ARL3 DNAJC10 DYNC1I2 SLC27A1 SF3B1 DPP3 UBTF RDH10 DHCR7 DGLUCY IFT46 MMAB RNPS1 TGM2 GCLC KAT2A EIF3J DNAAF3 NIF3L1 S100A9 MANF BANF1 ACADS H1-0 ASPH HEBP2 SEC23IP NME9 CFAP298 LONP1 ATP5MG SF3B3 H3C15 CXCL10 LSP1 PPP6C NT5DC1 CSDE1 FBLL1 CCT3 SMARCA5 DCUN1D1 NUP93 CLIC6 VDAC1 CGN PDHX MDK H2BC14 KRT17 ST14 DCDC2B PSMC6 S100A11 UTS2 RUVBL1 XRCC6 AGK SF3A1 TXN2 TRMT112 CCT7 TUBA1B ETFDH DHRS7B U2SURP UBQLN1 SLK METTL2B ROCK1 CHTOP BRI3BP FKBP5 PEPD RPSA LTF PRPF6 DDX3X POF1B MED16 SPEF2 PIERCE1 CYB5A SRP68 DDX3Y DECR1 DNPH1 HSP90AB1 TOMM34 PSMB10 TCOF1 FLNB UBXN1 PGK1 SKP1 BASP1 DPY30 PURB PCBP1 RPL24 DLG1 TMEM43 FLNA EEF2 PPM1G PTPMT1 SFN AKAP9 CFDP1 EEF1G COX7A2L SNX2 CIMIP2B NSDHL ADH7 CKAP5 DDB1 SERPINB5 SMCHD1 MACROH2A2 PRKAR2A ARHGAP1 INTS4 NDUFB10 ACTG1 SCAMP4 MRPS22 RAB21 RPL35 IARS2 GLA PFN1 RBM39 RRP9 COMMD1 NUDT21 OXCT1 CFAP44 VPS13C COMMD4 HTATSF1 AK7 C6orf132 PSAP ROCK2 NIT1 LARS1 NDUFS3 ERP44 NUCLEOLIN NDUFA2 SF3A2 LSM4 ANK3 TRAPPC3 BKGD TWF1 ACTR3 COXFA4 PA2G4 HIBCH NUTF2 BCKDHB RDH14 RBMXL1 RPL18A SSBP1 MTREX CEP290 PLS3 PODXL EIF4A2 DNAJB11 NDUFA11 PRKRA ABHD14B DNPEP TSPAN6 ALDH3B1 ILF3 YWHAE ACYP1 ARL1 PDCD4 RPS24 ZC3H15 NDUFS2 RTN4 ACSL1 TMED10 PFDN6 ACOT7 STUB1 PSMD3 DSTN CASP3 PGRMC2 SAXO4 TKT PAPSS1 MMUT TPD52L2 CISD1 NMT1 CTNNBL1 RSL1D1 SAXO2 DDX42 PRXL2A SF3B2 DNAAF1 TPD52 HKDC1 CTTN GNS RALGAPB SKIC8 PPP1R7 KPNA4 WFS1 SHROOM4 NDUFB7 MRPL9 APEX1 NIPSNAP1 RMDN2 VPS33A CTNNB1 SDR39U1 CTNND1 CCT8 SCARF2 PAK1 SGTA EFCAB10 LAMTOR1 CNP ACTR1A PCYT2 PYCR3 DCPH1 ARPP19 WFDC2 HAGH CHORDC1 SRRM2 DPAGT1 ATP5PB PLGRKT RASL11B ATP5PF ENKUR DNAJA2 RARS1 P4HB RPL18 MTPN ARF6 ERMP1 DEK HMGN2 FUCA1 SDHB CUL5 CD47 FBXW9 PSMA5 MRPS5 CTNNA2 CHMP5 HEXB SLC35A4 ENOSF1 ADSL SLC44A4 SRSF7 CAPG HK1 AGPAT5 CBR1 RAD23A VPS26B IMMT GSPT1 UBL5 EPB41L1 DNM2 KIF21A IFT122 PTGES3 KPNB1 ELMOD2 RANBP2 ATP6V1A IDH3G FUBP3 DCTPP1 PCMT1 ODAD4 ME2 PLEKHA5 NHSL3 ALDH4A1 CPNE1 IVD TRIM23 GLRX GPX1 PPA1 SNRPF VPS29 PTPN11 PMPCB RAD50 ECH1 IDH2 TMEM245 PPIL6 PCCB KRT8 IFT140 DNAI1 WDR35 DDX1 RPGRIP1L MAP4 SOD2 SLC44A2 LYPLA1 S100A16 CSRP1 ASB9 WARS1 TSPAN1 PUDP TPI1 SPAG17 HNRNPM MTCH1 RPL6 FHAD1 FH CAPNS1 COPS3 CTDP1 NDUFB11 PLAA CPSF3 DENND2C MRPL37 PLEKHS1 DPM1 NECAP2 MYCBP LMAN1 ASPM ROPN1L ALOX15 HINT2 CFAP53 PLEKHF2 MAP1B PDP1 PSME1 EXOC2 CUL3 ADD3 GM2A GBE1 UBR4 PSMB2 SPATA6 MLF2 TUBB2A PIGR ARHGEF16 CD99 RSPH14 STK39 H1-3 TEKT2 EIF5B RNASET2 HNRNPH3 PGGT1B MTHFD1 TMBIM6 RNF123 QNG1 NOVA2 CHID1 LACTBL1 MRPL1 PCM1 BAIAP2L1 H2AC6 RAD23B SCAMP2 ATP5PD RAB3D CMBL UGGT1 KRT82 CEP135 IQGAP1 MPI ABAT MATR3 DAP3 AGR2 PSME3 CLMN SEC13 NDUFB6 HCCS HMGB2 SYK MIEN1 DPCD NT5C3A PRR15 CORO1B STIP1 MYH11 STXBP3 RAN CD151 OGA CYB5B MRPL19 TEKT3 CKAP4 MIX23 AARS1 ANXA11 PIR TMC5 WARS2 CCDC47 PSMB7 AP1M2 S100A4 PSPC1 PSIP1 PPP1CB AKR1D1 PTMS ABHD11 EIF3M MYOF NDUFS5 RAB25 ACO2 POLR2F VWA8 ACO1 SCP2 LARP1 PKP1 MUC13 ATP5F1D MYO1B CAB39 STOML2 TMX1 ASMTL CDH1 NUP160 RBM14 MCCC2 RPL8 RACK1 COX5A ARCN1 RPS19 ANGEL2 NEB DCTN2 NUBPL SDHAF4 DBI STT3A TRIM28 IFT38 LRPPRC SDF4 CAPN1 SLIRP DYNC1H1 ARHGAP19 STARD10 REEP5 SUN2 FMO5 LRRC45 SSR1 TBC1D17 ATP5IF1 UBE2L3 UQCRB SDHC GMPS PNPT1 ZC3H4 STMN1 MYO1C H4C1 SCPEP1 FUS CAPZA2 ZRANB2 SUPT16H IFT57 PKP3 TIMM44 AP2B1 UBXN6 CLIP1 MUC1 YWHAG DCXR PHF5A IARS1 S100A10 HCLS1 TARS2 DPYSL3 DYDC2 PAFAH1B2 TCEA1 CCAR2 GSTT1 SRPRB CEP41 SNX27 MYL6 TRIP6 ARFGAP3 SERPINH1 GUK1 FAM3D PPP2CB PAFAH1B3 PDAP1 PITRM1 LSM6 C7orf57 SUB1 SUN1 KRT5 NDUFV3 DHRS9 GALNS TAGLN2 AHCY UBA3 PRXL2B SQOR UQCR11 NPEPPS LIPA CASK RPL30 PIGT GADD45GIP1 RPL35A ANXA4 UBL3 CAT ERAP1 GLO1 THOP1 C19orf33 SCFD1 RAB13 ARFIP1 EIF3K DLST SLC1A5 GAK CLCA2 UBE2K TALDO1 MDH2 METAP2 IFT74 NAMPT HNRNPA0 CPSF7 TST MT-ATP6 ACOT9 CLPP RPLP1 STING1 ADD1 AP3D1 DNAI2 RCN1 ALAD ME1 XPO1 CWC15 C3 H2AC7 DHODH SFXN1 RPS3 PPCS LZIC ARGLU1 SNW1 SRSF1 AAMDC CTBS HSPB1 ANK1 ACTN1 F3 COPG2 CCT4 LSM7 ERLIN1 RNH1 GPS1 PDIA4 CSE1L NR1D2 KATNAL2 MECP2 NUDT14 UBXN11 API5 IMPDH2 NCOA5 EIF2S1 TM7SF2 LAP3 TMED2 ADI1 FIP1L1 EPCAM RPS5 CD2AP BLVRB GANAB PCP4L1 MAOB RPIA TRAP1 NF1 SRSF4 PFKP DNASE2 SNTN RPL7A DDX18 STK24 TMX4 SEC11A DNAJB2 ADAR MRPL58 GRB2 ARHGDIA SORD LIMA1 CCDC13 TUBB DLD ZNF638 GGA1 NAXD PPID SMIM22 DNAJB13 DDX5 UBA2 DDX23 MSH5 COPZ1 PABPN1 BCLAF1 WASF2 DNALI1 IDH1 AGFG1 RSPH9 COPE ATXN10 GOT1 LEMD2 ST8SIA4 SULT1E1 BAG1 ITGA3 CFAP299 DYNLT4 GART PKP2 DDOST COX7C RAB18 PSMB3 MYLK LDHAL6A KLF5 RASA2 TPMT TPR RPS6 XPO7 IDH3A B2M LGALS7 DDRGK1 BPGM GSTO1 GSS AIMP2 AKR1C2 COQ9 BCCIP DAP SYNE1 NAPRT VWA5A MSANTD3 IGF2BP1 NDUFB1 BPHL PITPNA CPSF2 MAPK3 ITGA2 TREX1 PMPCA SAE1 MCU EPPK1 CS SART1 PSMD10 DCTN4 AKR1B1 SF1 PEA15 ZNF326 RDX PBDC1 VPS28 RBM42 ABCF1 ILF2 GAS2L2 CAP1 NUP133 PCNA CDC50B PHGDH PARK7 H1-10 HNRNPUL1 RANGAP1 RPL38 PON2 HSD17B12 BSG TXNDC17 HDGFL3 DNAJC11 AHSA1 PSMB5 G3BP1 CROCC MISP DERA NONO HNRNPF TXN ARL6 ELOB DTX1 H1-1 MAP2K4 B9D1 DLAT MAL2 NDUFB9 IFT88 CHD8 TACSTD2 PPP3CA OCIAD2 NHERF1 CMPK1 CBX1 LMNB1 TMSB10 ABCE1 FARSA GFM2 BTF3L4 ODF2 ALDOA PRKAR1A PCYOX1 CDV3 NME5 HSPA4L HNRNPH1 ACTR1B NUP98 OCIAD1 MAPRE3 RPS6KA3 CCDC88C OTUB1 LMAN2 PGRMC1 MRPL3 GPNMB CBX3 GLRX3 EPHX2 CCDC90B GTF2F2 MRPS23 TUBA4A U2AF2 SUCLG2 FDX1 S100P NPEPL1 DYNC1LI2 GSTA4 SRR M6PR TSPAN8 RBM12 TSG101 PNN MRPS18B SCOC SNX5 PSMA4 FARP1 SYNGR2 KARS1 NSFL1C PPP5C FBL ALDH16A1 SPAG9 CORO1C FDXR CTSH LXN GSTP1 FKBP2 ESD BRCA2 ABHD10 RPL4 CBR4 AP1M1 SERBP1 KLK11 OLA1 FCGBP CORO2A MYH14 SART3 ACADSB RRBP1 ITIH2 MFF NDRG3 CAPZA1 DUT BROX MAP1A CLTC FABP5 SH3BGRL PGM2 LOXHD1 CIRBP EIF3E TPPP3 EFHC1 CCS CERT1 RPS4X RPL13 PSMB1 RPL11 TMED4 NUDC GMDS GLYR1 USO1 GPD2 SSB YWHAZ NCKAP1 MTMR3 HADHA CRABP2 RPL12 VASP CCDC43 SUMF2 PHB2 DNAL4 MOGS RP2 GAPDH ATP1B1 APRT GPI UGDH LETM1 SERPINF1 A2ML1 UBE2G2 FSCN1 PPP4C RPA3 SLC35A2 ACAT1 CTSD AP2S1 YARS1 LUC7L3 SNRPD2 ACP2 ALDH9A1 PLPBP ANP32E CNN2 VPS25 CUTA XRCC5 SERPINB4 TFG CST3 ACTL6A ZNF17 RMDN3 PSMD1 CTSB S100A2 WDR77 FAM3C GORASP2 C1orf87 MRTFB PRKCSH LHPP ACTR2 IFT22 ARPC2 IPO5 LZTFL1 APEH CDC37 RPS2 ALYREF DNAJB1 GMPPB IFT27 ZNF207 LMO7 SERPINB10 COPB2 SNAP23 GK2 SLC25A1 SHMT2 CETN2 FAT1 DNAH5 CYC1 NIPSNAP3A ARL6IP5 PRDX6 MAP1S USP5 PRPSAP1 NARS1 EIF5 CHCHD3 EIF4H SCGB1A1 WDR33 SERPINA12 ALDH7A1 TMEM231 KCTD12 GLOD4 IPO4 SEC62 PDLIM5 ASAH1 SEC63 CKB SLC25A4 PLP2 HNRNPDL POGLUT2 RBM26 KRT18 TRIR PDXK CFAP70 ACLY SERPINB6 IFI30 CRYL1 PRKAA1 FMR1 EIF3H SNX3 SPEF1 ATP6V0A4 RBM47 UBXN4 EFHD2 SPTBN1 APOO DCTN3 STAMBP CTNNA1 PPIL3 THOC6 SPATA18 HLA-A USP19 LAMP1 HSPA4 CNPY3 LRATD2 AP1S1 ENO1 GBP6 SAFB SPACA9 TM9SF3 VAMP8 UBLCP1 OSGEP SKIC3 HGS CCDC181 CHMP2B RPS9 PEBP1 COPS2 COX6B1 PSMD9 TJP3 LDHB PLXNB2 ECHS1 EIF3F RSPH4A PARP1 LTA4H DBNL CYCS GDI2 SON NDUFB8 ATL3 TOMM40 MAT2A FDPS METAP1 SERPINB1 CFAP210 RAB7A CPT2 PUF60 BUB3 TSTD1 UGP2 SUGT1 PYM1 RPA1 TPP2 APOB DAZAP1 EEF1B2 TAF15 NSUN2 RPL32 WDR19 EIF6 RPL29 RCC2 ADGB CMAS UFC1 MYH9 AP2M1 LYN PSMB4 RER1 CLTB PSMD6 ATP2A2 ESYT1 TTC21B EPHX1 CTPS2 MLF1 MED24 METTL16 IST1 PPP2R1A VPS35 RPAP3 RPL36 KLC4 VARS1 FLOT2 TUBB8 AP2A2 ANP32B AFG3L2 ADRM1 VAT1 TPT1 LYPLA2 RPL5 REPIN1 SH3PXD2B APP NDUFV2 RPL10 ACOX3 DNAAF6 IFT54 CHMP2A DSCAML1 KRT9 NAP1L4 FAM162A RPL28 CAPS CAPN2 ARPC5L H6PD SPCS2 PSMC4 ENKD1 TRADD GNB1 DRG1 DBT USP7 TRIP10 PPA2 PHYHD1 VPS53 NDUFS7 NAXE TNPO2 PDIA3 CRK USE1 KRT2 CXCL17 PLRG1 MGMT ITGB4 RPS6KA1 SPAG1 PRPF40A GNA11 PRRC1 MSMB OSCP1 SLC25A13 HADHB TTC38 PTGES2 EXOC5 GNB2 SPTAN1 PDCD5 MGST1 RO60 MYDGF NT5C2 EML2 ATP5MK HMGN1 KPNA3 DUOX1 RPL37 NOP58 PGM2L1 HSPH1 PACSIN3 NDUFA10 NME3 SERPINB9 ARF5 TMPO APPL2 CYP4X1 NCEH1 EIF4A3 SURF4 PPIA PSMD4 OSTC GPX2 CYB5R3 CHMP4B GFUS KDM1A PTRH2 NME7 PURA NDRG2 EPB41L4B MRPL21 PSAT1 ERH RBM8A JPT1 AHNAK COPS8 G6PD RPL22 EVPL MAPK15 DYNLL1 SSR4 GLG1 CES1 PAICS KIF7 GMPR2 GYG1 HNRNPH2 ENO2 G3BP2 MAT2B FAM120A TBCB LSM3 ODF2L CSNK1A1 TTK AKR7A2 CAST SND1 EDC4 TSPO NIBAN2 SMC3 UROD KHSRP CHMP1B PRPSAP2 RAB35 MPDU1 ARFGAP2 RPS12 GSTZ1 CYP2S1 RPL21 PGAM5 RPL15 SPCS1 LASP1 PLEKHF1 EDF1 TSGA10 ENAH DNAJA4 SLC25A10 CZIB VTA1 CYRIB NACA IFT52 RPGRIP1 ATP6V1E1 GDA EFTUD2 UNCX POLR2B SCCPDH ATP5ME RCC1 PTGR1 TSPAN10 SYNCRIP ANXA7 GTF2I EIF4B NAALAD2 DPYSL2 NDUFA7 DHX9 CD46 CD81 ADK ATP1B3 PAK2 CTSC STRAP SH3BGRL2 ARF3 TRIM29 PPIF LIMS1 BAG3 BLVRA TXNDC12 ENPP4 ITGB1 SARNP MCAT CHMP1A EIF3A VDAC3 ABCD3 PRDX4 BAIAP2 AQP5 TP53BP1 RTRAF TEKT1 ASS1 DCPS UMPS NUBP2 KRT19 ATIC RPL27 BPNT1 TMED9 TIPRL SF3B6 MCCC1 SLC3A2 PFDN2 BUD31 BNC1 PSMD11 DNAH11 LRRC46 AKT1 DSP RTCB HDHD2 COASY PRCP HSPA1L MYO6 CRYM SPTBN2 B4GALT4 COX5B PSMA7 JUP AK1 GCHFR PCNP MRPL44 APMAP NHP2 AP3S1 PSME2 HCFC1 ATP6V1B2 PPP2R2A EIF4A1 PDLIM4 EFHC2 COPB1 DTHD1 PDHA1 UBA52 DZIP1L UTRN PSMB6 SMPD2 C11orf16 TMEM205 CERS2 GPRIN3 DR1 TSLIG3B KIAA1217 MCTS1 CRKL PTPN1 KRT15 PKM TMT1A RPL9 EFCAB7 CBX5 PDZD11 MB CCDC170 THYN1 SYTL1 MAGED2 DDX17 STMN2 MRPL15 MYO1E FAH ATP5PO GSR CNBP RBBP9 ALDH18A1 FBP1 CCDC40 NFKB1 HINT1 ATP5F1A MRI1 FUCA2 TOLLIP CYB5D1 PFKL CACYBP UBE2M IRAK1BP1 PTPA DNM1L TSFM KTN1 HSDL1 MRPL38 LMBR1L COX17 AUH COPS6 SIPA1L3 GSTK1 COX7A2 LAMP2 ALDH3A2 MAVS NQO1 MRPS15 ECT2L HYOU1 FLOT1 AIMP1 PXN SF3B5 CFAP144 GBA1 GOT2 CALR NUP35 GSTA2 SRC STIM1 CPSF6 VCL UFD1 ALDH2 RNPEP CD59 CFAP43 NUMA1 PSMA2 BCAM ARSA TECR RPS16 SDHA KYAT3 CTBP2 MAPRE1 HMGCL MGLL RPS28 TIMM50 ASL SPZ1 SNCA PASD1 SLC25A11 PRPF8 ARF1 STMND1 CFAP58 TTC1 LDHA PGM1 VPS36 SLPI LGALS3 PPP2R5E NEK1 PSMD2 CNOT12 RBM17 CUL2 BPIFB1 RTCA ADPRS DNAJC3 HIBADH GCLM UBA1 WDR54 C11orf52 ZMPSTE24 ADSS2 TLN1 PYGB RPL7 HDAC6 DGKA DHRS7 MTA2 TOP1 EIF2A ACSF3 HMGA2 NFU1 CCT6A PLBD1 CD24 SLC25A6 FKBP8 EEA1 H2BC26 MAOA GRHPR PABPC1 DKC1 HDGF SRPRA SFXN3 TIMM13 DAD1 SNU13 RPL3 SAP18 YIPF5 COPA ST7 COPS4 HNRNPR CCK TMOD3 MUC5B CARHSP1 LANCL2 PTPN6 NAE1 TTLL12 TPPP DNAJA1 GPX4 EPRS1 HSD17B4 ALG11 SEC24C IGFBP2 TSLIG3C AHNAK2 SAMD9L SRI LSM8 CP GNAI2 ENY2 MTA1 SMU1 HARS1 CDC42 KRT13 ADAM10 TMTC3 MYO1D UBE2I PPL DHX30 ACSL3 PHPT1 EGFR GET3 C1orf167 ACIN1 LPP NNT ISOC2 TJP2 C1orf116 GCA MGST2 ANXA3 CLINT1 MIPEP HSPA8 HSBP1 BZW1 NUP153 HDLBP PFN2 IFT56 SIRT5 ARPC1A RPS3A SYAP1 MTIF2 MRPS34 CNDP2 SLC39A11 PBXIP1 CAPN13 APPL1 PTBP1 HIP1R LUC7L2 SMS HNMT EIF4E RBM10 CTBP1 IFT81 LMNB2 WDR18 BABAM2 UQCRC2 ALDH6A1 DRC1 SEH1L KRT6B SYNE2 AIP IAH1 HSPA9 FXR2 MYH10 ATAD1 CFAP52 CCT5 NOLC1 CFAP96 HSDL2 DPM3 IQCE NUDT2 UCHL3 NDUFA9 KHDRBS1 RECQL SNX12 CFAP20 ARL8B CYB5R2 SNRPB2 DPP7 PREP PRPF31 AKR1A1 RPS11 DNAJC8 SNRPE ATP5F1B YAP1 CAVIN1 LRRC59 MOCS3 RPL37A EOGT DPYD PRKCD HMGB3 SEC22B GLB1 UCHL5 CRIP2 EIF2AK2 SHTN1 GAA LCN2 EWSR1 MT-CO2 ERGIC1 CCDC6 TPM1 ALDH5A1 FN3K ABHD16A TUFM MVP DYNLT1 RPS21 NHLRC2 KIF5B PCK2 RABL6 GOLGB1 RYR3 RPS25 ODAD3 VDAC2 FHL2 RPA2 ACSS1 HSD17B10 ECHDC1 MAGT1 HADH DNAAF9 BTF3 HNRNPC LGALS3BP SLC25A12 RUVBL2 GCN1 SELENBP1 S100A14 DHRS11 SEC61B STOM SEMA3G CD44 HSPD1 MAPK1 PRPF19 SLC25A5 SGPL1 ESYT2 COPS5 ERP29 HDGFL2 MRE11 EMD IFI16 UACA RPS7 DDX6 CTSZ USP10 ZNF106 TEKT4 GRN VKORC1L1 SAXO6 NDUFA6 CETN3 YWHAB SNRPA SLC25A3 POC5 NDUFV1 AP2A1 VWA3B RAB5A MUC4 EZR C1QBP SCGB3A1 RAB1A RPS13 PABPC4 GAPVD1 LCT VCP IMPA1 TYMP ALDOC ETF1 TRIM38 PRSS23 CTSA RAB24 ANP32A F11R BCAT2 SUCLG1 GTF2A2 IFT172 GALM SNRPD1 PICALM H2BC13 DFFA RSPH1 RBMX RPL19 HMGB1 POR SDCCAG8 PHOX2B DNAH10 CLIC1 MSLN PDIA6 GUSB WDR37 TCIRG1 RAI14 USP9X
Column: 41467_2021_23925_MOESM4_ESM.xlsx-Table_2-Unnamed_6
Caption: Supplementary Data 1

Genes (65): CLCA2 AIMP2 CFAP53 GSTA1 CCDC124 WDR77 RPS5 UBLCP1 NEB UBA52 SRR ALDH1A3 H2BC14 AKR1C2 NCOA5 MAP2K4 ZNF638 H1-2 AKT1 AKR1D1 CPSF3 PRRC1 PSME3 DNAJC11 SCARF2 IFT80 CHMP1B RDH11 PPIG DDAH2 VPS28 ACTR1B ADI1 TWF2 HMGN4 LPP GRN NDUFA7 MUC4 PLEKHF1 IFT56 PPIL6 DCUN1D1 REEP6 LAMTOR1 WDR37 CPOX EOGT TCOF1 HNRNPD HMGN2 CORO2A IDH3B CAVIN1 EIF3M FKBP5 MRTFB MGLL XRN2 GALNS DNAL4 RAB5A FKBP8 H1-5 TRIM2
Column: 41467_2021_23925_MOESM4_ESM.xlsx-Table_3_Control_4h-Unnamed_1
Caption: Supplementary Data 1

Genes (143): NUP54 RECQL DHODH PPP3CA TMC5 VKORC1L1 LIMK2 EVPL NPHP4 RAD50 TM9SF3 CD99 TP53RK TTC21B GSTA3 CFAP69 ABCF1 ARF3 DYDC2 B2M CFAP210 FHAD1 SPCS2 SON KPNA3 TRIR PLBD1 ASL MAP1S RYR3 DDX6 STAT6 MOCS3 AUH SEC24C NIF3L1 SERPINB10 GUSB BPHL SUPT16H TMTC3 MCU CNOT3 ZRANB2 ACSL1 PRPF40A WARS2 MRPS27 IDNK KRT10 ANK1 DCTN4 ABHD16A MYDGF NCEH1 SEMA3G RTN4 JPT1 EPS8L1 PAK1 EIF2AK2 IGFBP2 G3BP2 PLBD2 ALAD SUN2 RAB21 PPP5C NUBPL HDHD3 SCAMP2 CEP290 MDK NUP98 DPCD HSDL1 S100A9 IGFBP5 ME1 EXOC8 MGST3 COX7A2L CYB5B RBMXL3 RBX1 UBXN1 NFU1 PIGT POLDIP3 NAP1L4 ARF5 SCAMP4 FNTA MRPL1 COPS5 NFKB1 PLXNB2 EXOC1 MIEN1 QNG1 MYCBP SERPINB9 KDM1A NDUFS8 RPGRIP1 ERO1A RBMXL1 NR1D2 NUDT19 ADIRF CNPY3 MLF2 LAMP2 HDHD5 DARS2 RAG1 IFT74 SRPRA VWA3B PTRHD1 VTA1 EFCAB7 ENKUR RDH14 DUT GMDS DNAH7 STAT1 AP2A2 ASPM PRCP PFN2 BKGD DHRS7 SWAP70 MAGED2 ASPH SCOC HUWE1 ADAM10 CZIB PPP2R5E ATOX1
Column: 41467_2021_23925_MOESM4_ESM.xlsx-Table_4_HRV-C15_4h-Unnamed_1
Caption: Supplementary Data 1

Genes (75): ABHD10 EXOC4 CNP TMC4 TSN MRPL41 ACTR1B MANF IDH3B MRPL48 CWC15 SRPRB PRXL2A DYNLL1 PFKM HLA-C CCDC88C NEB NDUFB5 NCOA5 NUP54 TMX1 BTF3L4 SOBP PIGS SDC4 CHMP1B SDF4 NECAP2 SPRR1B PRKAR1A TWF2 IFT56 ALDH1A3 FKBP8 TM7SF2 DCTN3 DNAJA1 STIM1 AKR1C2 CAVIN1 ZC3H14 SEC62 TUBB8 PTMS NDUFA7 MRTFB TSG101 SHTN1 SAMM50 TMEM43 LSP1 SBNO1 PPIL3 ABCE1 TCOF1 TSFM ACTR2 ADRM1 NDUFB7 ARL8B LAMTOR1 SEC61B SNRPF DHCR7 SACK1H KRT6B DUOX1 DDAH2 NIPSNAP1 IFT25 UBA52 POLR1C MGMT MYLK
Column: 41467_2021_23925_MOESM4_ESM.xlsx-Table_5_Control_12h-Unnamed_1
Caption: Supplementary Data 1

Genes (124): DRC1 COMMD9 EVPL VPS28 HCCS TSLIG3C RIBC2 LRATD2 RAB21 PDLIM4 HDHD3 NEK9 RAB13 RAD23A MGLL PYCR3 DNPEP GFUS CCK NUDT19 MIPEP FN3K IGFBP5 QNG1 SRP68 CZIB DUT VKORC1L1 PRSS23 SF3A2 UBXN1 COMMD4 NFU1 RDH11 CTSA RAG1 ATP6V0A4 PLAA EIF2AK2 NDUFB6 CALML3 ZRANB2 NR1D2 PLXNB2 NEDD1 PFN2 PPIL6 CCDC40 CST3 CPSF3 CFAP210 ASPM BCKDHB CDC50B DCTN4 SERPINB9 ASB9 U2SURP CLCA2 STXBP3 FSCN1 PCNP FDFT1 NT5C3A DENR SCAMP2 NUP98 COPS5 PLBD2 TXNDC12 PLGRKT LARP1 NUDT14 SCARF2 BRI3BP NIF3L1 CFAP69 MTREX MMAB CEP290 GTF2F2 SDHC TMSB10 MRPL1 PMPCA RBMXL3 OGA PPP2R5E ACP2 ZC3HAV1 RNF123 FHAD1 SEC13 ARFGAP3 PSAT1 DDX6 HMG20A TRIR CORO2A SH3BGRL2 NHSL3 NDUFV3 AKT1 ARL6 GAPVD1 SMPD2 SWAP70 AP1M2 GLTP CORO1C TUBB3 EFCAB7 KRT16 CNOT3 SEMA3G ADD3 KRT2 SMC3 FHL2 ARF3 MRPL44 DCUN1D1 PPP5C MDK
Column: 41467_2021_23925_MOESM4_ESM.xlsx-Table_6_HRV-C15_12h-Unnamed_1
Caption: Supplementary Data 1

Genes (78): LSS SLTM SDHC AP1S1 STXBP3 WDR11 ENO2 U2SURP MANF LSP1 MRPL19 BRK1 GLTP COMMD4 PTPN11 NECAP2 CHKB DNAJB11 H3-7 PGM3 UQCR10 RAI14 ARFGAP3 RAB13 C1QBP PRPS1 TMED4 GOLGB1 HCCS ARL8A OGA CETN3 CLCA2 SPCS2 DYNC1LI1 KRT13 PKM RNF123 USP9X UFD1 SRRM2 FDX1 PACSIN3 NDUFB6 CFAP69 RPGRIP1 GTF2F2 SH3GLB1 ACTL6A ERO1A MAN2B2 CDC50B RDH11 PSAT1 FN3K GFUS MTREX NAPA DRC1 ARL6 ZC3HAV1 TM9SF4 RAG1 TIMM44 NUP54 CALML3 CYP4B1 GPRIN3 SDC4 ZNF207 CCK SRPRA NHSL3 PMPCA SPRR1B STK33 PGGT1B PRPSAP1
Column: 41467_2021_23925_MOESM4_ESM.xlsx-Table_7_Control_24h-Unnamed_1
Caption: Supplementary Data 1

Genes (120): SON EDF1 ASPM TIMM8A TMX4 SWAP70 ATP6V0A4 TAPBP POLR2B DARS2 COASY SCARF2 TIPRL EIF4E POLDIP3 KLK11 PRKAR1A FDFT1 GPD2 LETM1 RYR3 AIP PLGRKT HDHD5 NIPSNAP1 MOCS3 AKR1B10 DDAH2 NCBP1 EXOC4 MRPS22 H6PD ZC3H15 COPS5 RBX1 STRAP ACADS SUN2 ABCF1 PIGS HLA-C VKORC1L1 TM7SF2 PRCP IRGQ ERLIN1 S100A9 WARS2 C11orf52 SERPINB9 CLIP1 CTNNBL1 SNRNP70 ISYNA1 DHRS7 MRPL57 GCA FHL2 TIMM13 DHODH HCFC1 KPNA4 FAH ATP5MK REXO2 MGMT SAE1 NUP205 SDF2L1 SREK1 CLPX MYLK TM9SF3 HNRNPD EPCAM IFT122 GLYR1 QNG1 TWF1 NCOA5 RPS15 RIBC2 ARF5 CUL1 TRIR RTN4 HSDL1 C6orf132 DYDC2 MRPS23 TMEM43 CFAP210 CD2BP2 SLC44A1 ATOX1 PPP3CA STAT6 KRT2 NUBPL MYDGF OPTN PDLIM4 TTC21B ABHD16A SH3PXD2B PBXIP1 RBM42 FNTA ABCE1 GUSB DCTN3 NPHP4 MRPL1 PTPN6 DERA KDM1A STIM1 TOR1AIP1 UACA CCDC13
Column: 41467_2021_23925_MOESM4_ESM.xlsx-Table_8_HRV-C15_24h-Unnamed_1
Caption: Supplementary Data 1

Paper: PMC8209127
